Paper: PMC12859043 (part 2 of 2)
Gene lists read by software from the paper's tables and supplementary files (Rummagene). Names were converted to human gene symbols, whatever the organism studied; row order is not kept.

Column: 42003_2025_9422_MOESM3_ESM.xlsx-SD_2-PRICKLE3
Genes (1209): A2M, AARSD1, AASS, ABCA3, ABCB1, ABCB10, ABCB6, ABCC1, ABCC10, ABCC4, ABHD11, ABHD16A, ABHD17B, ABHD6, ABI1, ACACA, ACACB, ACAD11, ACAD9, ACADM, ACAP2, ACAT1, ACO2, ACOT7, ACOT8, ACOT9, ACSF3, ACSL1, ACSL3, ACSL4, ACSS1, ACVR1B, ADAM10, ADAM9, ADAMTS1, ADCY6, ADGRA3, ADGRE5, ADGRG6, ADGRL1, ADGRL2, ADGRL3, ADPGK, ADPRS, ADSS2, AFDN, AFF3, AGAP3, AGFG2, AGK, AGPAT1, AGPAT2, AGPAT3, AGPAT4, AGPAT5, AGPS, AHR, AHSG, AIFM2, AIG1, AIMP2, AKAP8L, AKT2, AKT3, ALAS1, ALDH18A1, ALDH1B1, ALDH1L2, ALDH2, ALDH5A1, ALDH7A1, ALDH9A1, ALG10, ALG11, ALG12, ALG3, ALG6, ALG9, ALKBH1, ALKBH4, ALOX12B, AMER1, AMFR, ANKH, ANKRD13B, ANKRD26, ANKRD27, ANKRD49, ANO10, ANTXR1, ANXA11, ANXA7, AP1G1, AP2A1, AP3M1, APC, APEX1, APOB, ARG1, ARGLU1, ARHGAP21, ARHGAP22, ARHGAP32, ARHGAP39, ARHGEF2, ARIH1, ARL6IP4, ARL6IP6, ARMH3, ARV1, AS3MT, ASB7, ASH1L, ASS1, ATG101, ATG4D, ATL3, ATN1, ATP13A1, ATP13A2, ATP13A3, ATP2B1, ATP2C1, ATP5IF1, ATP6AP1, ATP6V0A1, ATP6V0A2, ATP6V0D1, ATP6V1C1, ATPAF1, AUTS2, AZGP1, B3GLCT, B4GALT7, BAG1, BBS2, BCKDHB, BCL9L, BICC1, BICRAL, BIRC2, BLVRB, BOP1, BPHL, BPNT2, BTBD16, BTRC, C1orf226, C2CD2L, C3orf38, C6orf136, CALML5, CALR, CAMK2D, CAMK2G, CAMKK1, CAMKK2, CAPN1, CAPN2, CARM1, CARS2, CASP14, CBFB, CBR1, CBR4, CCDC102B, CCDC85C, CCDC88A, CCDC88C, CCT7, CD151, CD47, CD59, CDC42BPA, CDC45, CDH2, CDK18, CDK4, CDK5, CDS1, CELSR1, CELSR2, CENPE, CENPK, CENPM, CENPP, CENPV, CEP120, CEP131, CEP135, CEP164, CEP290, CEP295, CERS1, CERS2, CERS5, CERS6, CGN, CGNL1, CHP1, CHPF, CHSY1, CIRBP, CISD3, CIZ1, CLCN7, CLDND1, CLK2, CLK3, CLN8, CLSTN3, CLTC, CNBP, CNKSR3, CNNM2, CNOT10, CNTROB, COCH, COL1A1, COLGALT1, COPG1, COPS9, COQ6, COX15, COX6C, CPD, CPNE1, CPNE2, CPNE3, CPOX, CRBN, CRKL, CSNK1D, CSNK1E, CSNK1G3, CSNK2A1, CSNK2A2, CSRP2, CSTA, CSTB, CTBP1, CTBP2, CTCF, CTNNB1, CTNND1, CTPS2, CTSB, CTSD, CTSH, CTSZ, CUL1, CUL7, CYB5R1, CYB5R3, CYFIP1, CYFIP2, CYP4X1, CYTH1, CYTH3, DAB2IP, DAD1, DAGLB, DALRD3, DARS2, DAZAP1, DBT, DCAF7, DCD, DCK, DCPH1, DCTD, DDX51, DEGS1, DENND11, DENND1A, DENND4B, DERL2, DERL3, DGAT1, DHCR24, DHCR7, DHRS1, DHRSX, DHX30, DHX9, DIPK1B, DIRAS1, DIS3L, DISC1, DISP1, DLG5, DMAC2L, DMD, DNA2, DNAJA3, DNAJB11, DNAJB2, DNAJC10, DNAL4, DNPEP, DOCK11, DOCK3, DOCK6, DOCK9, DOLPP1, DPAGT1, DPY19L1, DPY19L3, DPYSL4, DRAM2, DROSHA, DST, DSTN, DTX2, DVL1, DVL3, DYM, DYNC1H1, DYNC2H1, DYNLT1, DYRK1B, DZIP1, EBP, ECI1, EEA1, EFNB2, EFR3A, EI24, EIF1, EIF2D, EIF3L, EIF4A2, ELMO2, ELMOD2, ELOVL1, EMC8, EML6, EPB41L4A, EPB41L4B, EPG5, EPHA2, EPHA7, EPPK1, ERAP1, ERAP2, ERBB4, ERBIN, ERCC6L2, ERG28, ERGIC3, ERLEC1, ERLIN1, ERMP1, ETNK1, EVI5, EXPH5, F13A1, FADS1, FAHD1, FAM111B, FAM120C, FAM168A, FAM171A1, FAM193A, FAM193B, FAM20B, FAM91A1, FAR1, FAR2, FARP1, FARP2, FARSB, FASTKD2, FBLN5, FBN2, FBRSL1, FBXL12, FBXL18, FBXO17, FBXO22, FBXO3, FBXO33, FBXO9, FBXW9, FCGRT, FDXR, FH, FITM2, FKBP10, FLAD1, FLOT1, FLRT2, FN1, FN3KRP, FNTA, FOCAD, FOXF2, FRMD4B, FRMD6, FRMPD4, FRS2, FSCN1, FTSJ1, FURIN, FYN, FZD3, G6PC3, GAN, GANAB, GAPDH, GARS1, GATD1, GCAT, GCDH, GCLC, GCLM, GDI2, GDPGP1, GFM1, GFM2, GINM1, GJC1, GK, GLA, GLI3, GLT8D1, GMDS, GMPPA, GMPS, GNA11, GNA13, GNAI1, GNAI3, GNAS, GNAZ, GNB1, GNB1L, GNB2, GNB4, GNG12, GPAA1, GPR107, GPR108, GPR137, GPR180, GPSM1, GPX8, GRAMD1A, GRB10, GSK3B, GSR, GSTM3, GTPBP1, GTPBP2, GUF1, GULP1, HACE1, HACL2, HADH, HADHA, HAGH, HDAC4, HDHD5, HEATR3, HEATR6, HECA, HERC4, HEXB, HIF1AN, HIPK2, HIRIP3, HK1, HLA-A, HLA-B, HNRNPDL, HNRNPH1, HNRNPH3, HNRNPLL, HPF1, HPRT1, HSD17B4, HSDL2, HSPA14, HSPB1, HUS1, HUWE1, HYCC1, IARS1, IDH3A, IDH3G, IFNGR1, IFT88, IGF2BP2, IGF2BP3, IGSF3, IMPA2, INA, INAVA, INTS11, INTS7, INTS8, INTS9, IPO11, ISOC2, ITCH, ITFG1, ITIH2, ITIH3, ITIH4, ITM2B, ITPR3, JAGN1, JAK1, JCAD, JPH1, KAT7, KBTBD11, KCMF1, KCNS1, KCTD10, KCTD3, KDELR1, KDM4C, KDM4D, KIAA1217, KIAA1549, KIAA1586, KIAA1671, KIF14, KIF1B, KIF26B, KIF7, KIFBP, KIFC1, KIRREL1, KLHL15, KMT2B, KPNA1, KPNB1, KRIT1, L2HGDH, L3HYPDH, LAMC1, LAMP1, LAMP2, LARS2, LATS1, LATS2, LCLAT1, LCMT2, LGMN, LGR4, LIPA, LMAN1, LMAN2, LMF2, LMNA, LMNB1, LMNB2, LNPEP, LONP1, LONP2, LONRF2, LOX, LPCAT1, LPCAT3, LRCH3, LRIG3, LRP6, LRRC14, LRRC40, LRRC8C, LRRC8E, LSM4, LSR, LTA4H, LYN, LYZ, LZTS2, MACF1, MAF1, MAP3K7, MAP4K4, MARF1, MARK2, MARK3, MBD1, MBOAT7, MBTPS2, MCC, MCM2, MCM3AP, MCOLN3, MCTP2, MCUB, MED16, MEIOC, MEMO1, MEN1, METTL17, MEX3D, MFGE8, MFN2, MFSD1, MFSD11, MGAT1, MGST2, MGST3, MIB2, MICU1, MICU2, MID1, MIEF1, MIF, MINK1, MINPP1, MIPEP, MLST8, MOCS3, MRI1, MSMO1, MT-CO3, MT-CYB, MT-ND4, MTCL1, MTHFD1, MTHFD1L, MTMR10, MTPAP, MUCL1, MVK, MYH2, MYL6, MYO1C, MYO6, NABP2, NAMPT, NARS2, NCCRP1, NCKAP1, NCKAP5, NCS1, NCSTN, NDC1, NDFIP1, NDUFAF3, NECTIN2, NECTIN3, NEMP1, NEU1, NF2, NFATC4, NFS1, NFX1, NFXL1, NHS, NID1, NIP7, NIPA1, NLRX1, NMD3, NOA1, NOAZFP, NOMO1, NOS1AP, NOTCH1, NOTCH2, NPEPPS, NPRL3, NR2F1, NR2F2, NRAS, NRM, NRP1, NSDHL, NSUN4, NT5DC2, NUBP1, NUBP2, NUDT16L1, NUDT19, NUP210, NUTF2, OAS3, OAT, OBSCN, OBSL1, OGDH, ORC1, OSGEP, OTUB2, OTUD7B, OXNAD1, PA2G4, PACC1, PAM16, PAPLN, PAPSS2, PARD3, PARD3B, PARP2, PAXIP1, PCCA, PCDH7, PCED1A, PCGF3, PCGF5, PCID2, PCK2, PCNA, PCNX3, PCSK6, PDCD6IP, PDHA1, PDHB, PDP1, PDXP, PELO, PEX11B, PEX3, PFKL, PFN1, PGAP1, PGAP4, PGGT1B, PGK1, PGM2L1, PHF5A, PHLDB1, PHLDB2, PI4KA, PIAS3, PIEZO2, PIGA, PIGG, PIGO, PIGT, PIGX, PIK3CB, PIK3R2, PIK3R4, PIP, PIP5K1A, PISD, PITHD1, PKM, PLCH1, PLD3, PLEKHA5, PLEKHA6, PLEKHA7, PLEKHF1, PLEKHG1, PLOD3, PLPP6, PLXNA1, PLXNA2, PLXNA3, PLXNB2, PMM2, PMPCB, PNKP, PNPLA6, PNRC1, POGLUT2, POLD2, POLE2, POLG, POLRMT, POMGNT1, POMT1, POMT2, PON2, POR, PORCN, PPA1, PPIB, PPIF, PPM1L, PPP1R13B, PPP1R15B, PPP1R3D, PPP1R8, PPP1R9A, PPP2CB, PPP4R4, PRADC1, PRCP, PRICKLE1, PRICKLE2, PRICKLE3, PRKCD, PRKCI, PRKCQ, PRKDC, PRMT6, PROS1, PRXL2A, PSMF1, PSMG1, PTEN, PTGES3, PTGR1, PTGR2, PTK7, PTPN14, PTPN2, PTPN21, PTPN3, PTPN9, PTPRF, PTPRK, PTS, PUSL1, PWP2, PXMP4, PYGM, QTRT2, RAB32, RAB3D, RAB40C, RAB4A, RAB6A, RAB7A, RAB8A, RAB8B, RABGGTA, RABGGTB, RABL3, RAC1, RAC3, RAD51, RALA, RALB, RANBP10, RANBP2, RAP2A, RAP2C, RASA2, RASAL2, RASSF1, RASSF2, RASSF7, RASSF8, RBM15, RCC1, RCC1L, RCE1, RCN2, RDH11, RDH14, RERE, RETSAT, RFT1, RGP1, RHBDD2, RHBDD3, RHOBTB3, RHOC, RHOT2, RICTOR, RIOK2, RIPK1, RLIG1, RMC1, RNF216, RNF7, RNGTT, RNH1, RNPEP, RO60, ROBO1, ROBO2, ROR1, ROR2, RPF1, RPGR, RPGRIP1L, RPN1, RPS19, RPS25, RPUSD3, RRAGA, RRAGC, RRAS, RRAS2, RRP36, RSPRY1, RTKN, RTN3, RUNX2, RUNX3, S100A7, S100A8, S100A9, S100P, SACK1B, SACM1L, SAE1, SAMD11, SAR1A, SARM1, SARS2, SBF1, SBF2, SC5D, SCAMP1, SCAMP2, SCAMP4, SCCPDH, SCD, SCD5, SCRIB, SDF2, SDK1, SDR39U1, SEC24C, SEL1L, SENP1, SERGEF, SERPINB1, SERPINB12, SERPINB3, SERPINB6, SERPINB7, SERPINE2, SESN1, SESN3, SGPL1, SGPP1, SH3BP4, SHANK2, SHISA8, SHKBP1, SHOC2, SHROOM3, SIPA1L1, SIPA1L2, SIPA1L3, SIRT5, SKIC8, SLC12A7, SLC15A4, SLC16A10, SLC17A5, SLC19A1, SLC19A2, SLC1A4, SLC20A1, SLC25A13, SLC25A15, SLC25A16, SLC25A22, SLC25A40, SLC25A46, SLC27A2, SLC27A3, SLC27A4, SLC2A1, SLC2A13, SLC30A3, SLC30A7, SLC33A1, SLC35A1, SLC35B1, SLC35C1, SLC35F1, SLC38A10, SLC38A2, SLC38A7, SLC39A14, SLC39A7, SLC41A3, SLC43A1, SLC5A6, SLC61A1, SLC6A6, SLC7A6, SLC9A7, SMAD2, SMAD3, SMAD5, SMAD9, SMC1A, SMC3, SMIM7, SMPD4, SMU1, SNTB2, SNX27, SP1, SP3, SPATA2, SPATA2L, SPCS2, SPCS3, SPG21, SPR, SPRYD7, SPTLC2, SQOR, SRCIN1, SRD5A3, SSBP1, STAT5B, STEAP2, STOX2, STRADB, STXBP1, STXBP3, SUCLA2, SUMO2, SUMO3, SUN1, SUPV3L1, SURF4, SV2A, SYK, SYNE2, SYNGR2, SYPL1, SYS1, SYVN1, TAB2, TAB3, TANC2, TAOK2, TAP1, TAP2, TAPBP, TARBP1, TARS2, TBC1D31, TBCK, TBL3, TENM3, TENM4, TEX30, TFRC, TGM1, TGM3, THNSL1, THOC3, THOC6, TIMCC, TLCD2, TLCD4, TM7SF2, TM7SF3, TM9SF2, TM9SF3, TM9SF4, TMED2, TMED3, TMED4, TMED5, TMED7, TMED9, TMEM115, TMEM129, TMEM131, TMEM131L, TMEM132E, TMEM161A, TMEM161B, TMEM164, TMEM168, TMEM175, TMEM192, TMEM201, TMEM209, TMEM245, TMEM259, TMEM33, TMEM39A, TMEM39B, TMEM41B, TMEM45A, TMEM59, TMEM63A, TMEM87A, TMEM94, TMPPE, TNFRSF10B, TOGARAM1, TOMM40, TOMM40L, TOR1A, TOR2A, TPI1, TPM1, TPM4, TRAF2, TRAF4, TRAF7, TRAFD1, TRAM1, TRIM14, TRIOBP, TRIP6, TRMT5, TRNT1, TRPM7, TSFM, TSPO, TTC39A, TTLL12, TUBB2B, TUBB3, TUBB4B, TUBB6, TUBG1, TUBGCP3, TUBGCP5, TUBGCP6, TXNDC5, TYK2, TYMS, TYSND1, TYW1, UACA, UAP1, UBE2E1, UBE2E2, UBE2N, UBE3C, UBL3, UBR2, UCHL1, UFSP2, UGCG, UGDH, UGT8, UHRF1, UNC5B, UQCRC1, UQCRC2, URGCP, USP3, USP30, USP31, USP39, USP54, USP6NL, USP9X, UTP18, UTRN, VANGL1, VANGL2, VDAC2, VDAC3, VKORC1, VKORC1L1, VLDLR, VPS26B, VPS35, VRK1, VTA1, VWA8, WASF2, WDR3, WDR6, WEE1, WFDC12, WLS, WT1, WWP2, XIAP, YARS2, YES1, YIF1A, ZBTB17, ZBTB18, ZC3H13, ZC3H7B, ZCCHC4, ZDHHC13, ZDHHC17, ZDHHC21, ZDHHC5, ZDHHC6, ZDHHC8, ZFP82, ZFP90, ZHX1, ZIC2, ZKSCAN1, ZKSCAN8, ZMIZ2, ZMPSTE24, ZNF100, ZNF143, ZNF302, ZNF32, ZNF326, ZNF345, ZNF566, ZNF655, ZNF664, ZNF684, ZNF711, ZNF740, ZNF765, ZNF768, ZNF780A, ZNF875, ZNF91, ZNRF3, ZSWIM8

Column: 42003_2025_9422_MOESM3_ESM.xlsx-SD_5-PRICKLE1
Genes (105): AGAP1, AMOTL1, ANKRD50, AQR, ARAP2, ARHGAP42, ARHGEF40, ARHGEF6, ASAP2, AXIN1, C2CD3, CA2, CC2D1A, CC2D2A, CCDC18, CCDC77, CCHCR1, CCSER2, CDC42BPG, CDK5RAP2, CDKL5, CEP112, CEP128, CEP72, CEP78, CEP89, CHEK1, CNOT1, CNOT3, COASY, COPA, COQ8A, CSNK1A1, CSPP1, CTNNAL1, DEPDC1B, DIP2A, DIP2B, DMPK, DNMBP, DTNA, DTX3L, ECPAS, EFR3B, ERC1, FAU, GIGYF1, GLMN, GOLGA3, GRPEL2, GRWD1, HTT, IDE, IFT140, IKBKB, INTS15, IQCB1, KIAA0753, MET, MID2, MIS18BP1, NAV1, NAV2, NCK2, NDUFB4, NHSL2, NPHP1, NPHP4, NYNRIN, ODF2, OFD1, PAN3, PDE3B, PHLDB3, PIK3CA, PIK3R1, PLEKHH1, PLK1, PPFIA1, PPFIBP1, PRDM6, PRKAR1A, RALGAPA1, RIPK2, SACK1G, SACK1H, SACS, SLC33A2, SLC7A11, SNCAIP, SNTB1, SPATA24, SPRYD3, SRGAP1, TAOK3, TIMM23, TMEM68, TNIK, TRRAP, UBE2S, USP53, WWC1, YTHDC2, ZBTB21, ZC3H12C

Column: 42003_2025_9422_MOESM3_ESM.xlsx-SD_5-PRICKLE2
Genes (225): ABHD14B, ACOT13, ACP1, ADRM1, AGTRAP, AK1, AKT1, ALMS1, ALS2, AMZ2, ANKEF1, AP1M1, AP5B1, APAF1, ATAD3B, ATG9A, ATL2, ATP1A1, ATP2B4, ATP5MK, ATP5PO, ATXN1L, BMP2K, BOLA2, C17orf75, CAD, CCDC171, CCDC8, CCT3, CCT4, CCT5, CEP76, CFL2, CHCHD3, CLPTM1L, CNNM3, COL1A2, COTL1, CUL3, CYP20A1, CYP2S1, D2HGDH, DAB2, DARS1, DCAF13, DCAF6, DCLK1, DCXR, DGKQ, DHRS4, DHX32, DHX33, DHX40, DIS3, DLAT, DNAJB6, DOLK, EHHADH, ELOVL7, EMC1, EMC7, ENTPD5, EPCAM, FAHD2A, FASTKD5, FBRS, FECH, FEM1B, FLII, FMNL2, FMNL3, FOXRED1, GATB, GFPT1, GLS, GNAI2, GPR155, GSE1, GSK3A, GSTCD, HADHB, HAX1, HIBCH, HK2, HOXB13, HSD17B11, HSD17B7, IMMT, INPP1, INPP5K, ISCA1, KDSR, KPLCE, LGALS3BP, LMAN2L, LORICRIN, LRPPRC, MACIR, MAIP1, MAL2, MALT1, MAPK8, MBOAT2, MORC3, MRPL10, MRPS2, MRPS27, MRPS6, MRTO4, MT-CO1, MYO1B, MYO3B, NAE1, NAT1, NCLN, NIFK, NIN, NSMCE2, NSUN2, NUP155, NUP43, NUP62, OSGEPL1, OTULINL, PANK4, PARL, PAWR, PBDC1, PC, PCCB, PCMT1, PDIA6, PEX6, PFAS, PGLS, PIGN, PLD6, PLOD2, PODXL2, POLR1A, POLR1B, PRPSAP2, PSMD8, PTGR3, PTRH2, QNG1, RAB1A, RAB34, RFTN1, RGPD5, RGPD8, RGS12, RHOG, RMND1, RNF31, RNF6, RPIA, RPL10, RPL17, RPS28, RPS5, RRP7A, SCGB1D2, SDHC, SELENOF, SFXN3, SLC11A2, SLC25A1, SLC25A12, SLC25A19, SLC25A20, SLC25A21, SLC25A44, SLC29A2, SLC35B2, SLC35E1, SLC35F2, SLC35F6, SLC39A11, SLC66A3, SLC75A1, SMAD4, SMC5, SOAT1, SPTLC1, STAT1, STON1, SUCLG1, SUCLG2, TACO1, TBKBP1, TBL2, THAP9, TIGAR, TIMMDC1, TLCD1, TMEM126B, TMEM147, TMEM177, TMEM214, TMEM223, TMEM87B, TMEM97, TMLHE, TMT1B, TMX3, TRMU, TTC21A, TTC27, TUBB, TYW5, UBA3, UBE2E3, UBE2Z, UTP20, WASHC4, WDR18, WDR75, YTHDC1, YWHAQ, ZG16B, ZNF184, ZNF234, ZNF654, ZNF93

Column: 42003_2025_9422_MOESM3_ESM.xlsx-SD_5-PRICKLE3
Genes (177): ABCA3, ACAD11, ACVR1B, ADGRA3, AFDN, AGPAT3, AIFM2, AKT2, ALAS1, ALDH18A1, ALDH7A1, ALG6, ANKRD27, ARMH3, ATL3, ATP13A3, ATPAF1, BAG1, BPNT2, BTBD16, C2CD2L, C3orf38, CBR4, CCDC85C, CDC45, CENPM, CEP164, CHP1, CHSY1, COPG1, COX6C, CSNK2A1, CSRP2, CTCF, CTNND1, CUL7, DAGLB, DENND4B, DIRAS1, DISP1, DNA2, DVL1, DVL3, DYM, EPB41L4B, ERCC6L2, ERLIN1, EVI5, FAM171A1, FBXO9, FBXW9, FLOT1, FNTA, FRMPD4, GAN, GCAT, GCLM, GINM1, GJC1, GPR107, GPX8, GTPBP1, HEATR6, HNRNPDL, HSD17B4, IARS1, INA, IPO11, ITCH, ITIH4, ITPR3, JCAD, JPH1, KAT7, KRIT1, LMNB1, LNPEP, LRIG3, LRP6, MARF1, MEN1, MYL6, MYO6, NECTIN2, NECTIN3, NFX1, NPRL3, NT5DC2, NUTF2, ORC1, OTUB2, OXNAD1, PARD3, PCDH7, PCGF5, PCNX3, PHF5A, PI4KA, PIGA, PIGG, PIK3R4, PLOD3, PLXNA3, PLXNB2, PNRC1, POR, PPP1R15B, PPP1R8, PPP1R9A, PRCP, PRKCI, PRXL2A, PTPN3, RAB7A, RAB8A, RABGGTB, RAC1, RAD51, RALA, RANBP2, RAP2A, RAP2C, RASSF8, RNF7, ROR2, RRAGC, RRP36, S100A8, SAR1A, SCAMP1, SCD, SEL1L, SH3BP4, SLC12A7, SLC33A1, SLC35F1, SLC38A2, SLC41A3, SLC6A6, SMAD9, SMC1A, SMC3, SMIM7, SPATA2, SPCS3, STEAP2, SUMO2, SV2A, SYK, SYNE2, THOC6, TM7SF2, TM9SF3, TMEM245, TMEM45A, TPM1, TPM4, TRIOBP, TRIP6, TRNT1, TUBGCP3, TUBGCP5, TYMS, TYW1, UBL3, UFSP2, USP39, VPS35, VWA8, WDR3, WEE1, WLS, YES1, ZBTB18, ZC3H7B, ZKSCAN1, ZNF875
